Paper: PMC4762704
Gene lists read by software from the paper's tables and supplementary files (Rummagene). Names were converted to human gene symbols, whatever the organism studied; row order is not kept.

Column: pone.0149756.s004.xlsx-Sheet1-Gene
Caption: and coding regions of FGFR3, PIK3CA, TP53, HRAS, RXRA and KDM6A (primer sequences in **S1 Table**)  Primer sequences for PCR.(XLSX)  Click here for additional data file
Genes (7): FGFR3, HRAS, KDM6A, PIK3CA, RXRA, TERT, TP53

Column: pone.0149756.s006.xlsx-Sheet1-GENE
Caption: cohort. Details of these mutations and read depths at these loci are shown in **S3 Table**  Summary of mutation coordinates, consequences and read depths.(XLSX)  Click here for additional data file
Genes (6): FGFR3, HRAS, PIK3CA, RXRA, TERT, TP53
